Paper: PMC10104878 (part 97 of 99)
Source: Rummagene, which extracts columns of genes from supplementary tables. Genes are given as human symbols even where the study used another organism, and not in the table's order.

Column: 41419_2023_5788_MOESM4_ESM.txt--Unnamed_145
Caption: combining the ARACNe inferred TF targets and the TF target database (ARACNe_hTFtarget_combined, Supplementary Table **S3**)  Supplementary Table S3
Genes (31): ECE1 SPOUT1 RCE1 RPS3 ZNF169 MAP2K3 MPHOSPH9 SSR4 BCL6B GRAMD1A TCN2 SLC61A1 IL17RA CENPQ PIP5K1A TIPE2 NSUN4 GBP3 EHD1 HIRIP3 NLGN1 SLC12A4 BCAT1 THAP9 SNRNP40 TAF10 MFN2 FCGR2A PPP1R16A ZFAND2A NME3

Column: 41419_2023_5788_MOESM4_ESM.txt--Unnamed_146
Caption: combining the ARACNe inferred TF targets and the TF target database (ARACNe_hTFtarget_combined, Supplementary Table **S3**)  Supplementary Table S3
Genes (31): CLTCL1 MYOF ADPRHL1 DBP GTSE1 PRIM1 UBE2D3 CAMK1 PSORS1C2 MED20 PLEKHF2 ATP11A RBMS1 RHBDF2 VBP1 PPM1D MAFG RBIS IL32 SLC39A8 RAB3IL1 ANXA9 SLC20A1 TPD52L2 SERPINB1 LRRC32 EIF1 INTS7 E2F1 FNBP1L KCNN4

Column: 41419_2023_5788_MOESM4_ESM.txt--Unnamed_147
Caption: combining the ARACNe inferred TF targets and the TF target database (ARACNe_hTFtarget_combined, Supplementary Table **S3**)  Supplementary Table S3
Genes (31): EIF4G1 STC2 NUP62 FURIN ANKRD24 ZNF414 ZC3HAV1 SLC2A3 DTL ZBTB41 ALAD BTBD9 PLPPR2 BHLHE40 ARHGAP4 PRPSAP1 HLA-DMA APOBEC3C PPIL2 DEDD2 PRIM2 LIMK1 EMILIN3 DNAI4 TPI1 NACA SEMA7A RGS16 TOE1 B4GALT4 BCAN

Column: 41419_2023_5788_MOESM4_ESM.txt--Unnamed_148
Caption: combining the ARACNe inferred TF targets and the TF target database (ARACNe_hTFtarget_combined, Supplementary Table **S3**)  Supplementary Table S3
Genes (31): GNS ELMO2 SLC25A19 PLP2 MAP7D1 EIF5A LSM7 TNS4 NR4A1 TSEN2 MLX DPP9 DNAH8 HLA-DMB TRIR RAC1 JUNB BNIP3L CENPF SDC4 TMED5 SEC14L2 DAPK2 RPLP2 GOLT1A PLOD3 DOCK8 ZFP37 INTS8 PSMD7 SLC4A2

Column: 41419_2023_5788_MOESM4_ESM.txt--Unnamed_149
Caption: combining the ARACNe inferred TF targets and the TF target database (ARACNe_hTFtarget_combined, Supplementary Table **S3**)  Supplementary Table S3
Genes (31): RPL22 YPEL3 DCHS1 AGER UAP1L1 CAPZB ETF1 ANXA7 STAT3 ELK4 NRP2 IMPDH2 GPR183 RPN2 FANCI ASPSCR1 NUDT22 ZNF124 VMO1 ELN MAPKAPK2 MVP MYLK2 TPRKB FIRRM AKR7A2 ACTB NUP54 TNF ISG20 EIF3E

Column: 41419_2023_5788_MOESM4_ESM.txt--Unnamed_150
Caption: combining the ARACNe inferred TF targets and the TF target database (ARACNe_hTFtarget_combined, Supplementary Table **S3**)  Supplementary Table S3
Genes (30): PHLDA3 S100A2 UBE2I ZNF283 CP MAPK15 WDR1 ARFGAP2 COL9A2 ZFHX2 PML STAT1 ARHGAP24 SIAH1 EPHX1 AGRP SEPSECS ATG9A PIMREG CEP152 CDCP1 SIPA1L1 IL2RG GDI2 BEST2 LCP2 SUMF1 FADD GGCT NUP133

Column: 41419_2023_5788_MOESM4_ESM.txt--Unnamed_151
Caption: combining the ARACNe inferred TF targets and the TF target database (ARACNe_hTFtarget_combined, Supplementary Table **S3**)  Supplementary Table S3
Genes (29): COPS4 NPFF PASK GPX1 ATN1 CDKN1A TTBK1 S100A4 MYO7B TPP1 BBLN TPP2 RASSF7 STAT1 ZNF420 ABCG4 PLTP UTP6 LRMDA EPS15L1 CDKN2C TIMCC PHC2 PLOD2 SLC10A3 DDX49 EIF3M RHOA RGS14

Column: 41419_2023_5788_MOESM4_ESM.txt--Unnamed_152
Caption: combining the ARACNe inferred TF targets and the TF target database (ARACNe_hTFtarget_combined, Supplementary Table **S3**)  Supplementary Table S3
Genes (29): USP34 ZNF430 ERAL1 EPAS1 ABHD8 CRLS1 FARP1 MAP2K5 MEGF6 TRAM2 CAND1 PXDN SSNA1 MRTO4 LCK GTF2E2 PNPLA6 P3H1 MYOF LRRC1 COL1A1 PLK3 RAB11FIP3 GRN KCMF1 KIF18B CTDP1 TM2D1 FXYD3

Column: 41419_2023_5788_MOESM4_ESM.txt--Unnamed_153
Caption: combining the ARACNe inferred TF targets and the TF target database (ARACNe_hTFtarget_combined, Supplementary Table **S3**)  Supplementary Table S3
Genes (28): HVCN1 NUP85 RAC2 NMT1 PYCARD ZNF566 FBP2 SVIL BHLHE40 ERC1 ASF1B ACSF3 LCP1 ITGB4 SDK2 UPK2 CMBL GPN3 TFPI GADD45A ETF1 HMGXB4 NR6A1 TRIT1 NRSN2 MOSPD1 LARP1 POLD4

Column: 41419_2023_5788_MOESM4_ESM.txt--Unnamed_154
Caption: combining the ARACNe inferred TF targets and the TF target database (ARACNe_hTFtarget_combined, Supplementary Table **S3**)  Supplementary Table S3
Genes (28): CXCL2 ERF LRRK2 FAM174C RASSF4 GAST TRAP1 GCLM ZNF669 KLF16 MTDH TES REEP2 TGFB2 CACNA1G ERRFI1 LYPLA2 SPMIP3 ACTN1 CD46 MRPL51 BGN IDUA RIOX2 PHTF2 PLXNB2 OSBPL9 INO80D

Column: 41419_2023_5788_MOESM4_ESM.txt--Unnamed_155
Caption: combining the ARACNe inferred TF targets and the TF target database (ARACNe_hTFtarget_combined, Supplementary Table **S3**)  Supplementary Table S3
Genes (28): PDZD7 MFNG RELB ZNF680 SLC11A1 RUNX1 ERH CDCA4 TCF4 SPNS3 PLXDC2 UCHL5 ZNF197 STAT6 COPZ1 GIT2 SGSM2 GABRR2 SNX8 ACAP1 ITGB3 TSEN34 AKT1S1 P4HA2 BOC TPM4 PSMD10 ACY3

Column: 41419_2023_5788_MOESM4_ESM.txt--Unnamed_156
Caption: combining the ARACNe inferred TF targets and the TF target database (ARACNe_hTFtarget_combined, Supplementary Table **S3**)  Supplementary Table S3
Genes (27): PLAU PNRC1 SH3BGRL3 TRIP10 VEGFA ZCCHC17 RBM22 SREBF1 MGST2 CD6 ZNF766 TARS1 CCDC9 DMAC2 GMPPA HEG1 RPRD2 DOCK7 PPP4R3B TMEM184A CREBBP PCGF1 B4GALT1 FASN TMEM88 MPHOSPH10 TRIB1

Column: 41419_2023_5788_MOESM4_ESM.txt--Unnamed_157
Caption: combining the ARACNe inferred TF targets and the TF target database (ARACNe_hTFtarget_combined, Supplementary Table **S3**)  Supplementary Table S3
Genes (27): BIN1 RIPK2 TRIM13 TFEB MRPL39 NKG7 EVPL TNFAIP3 MAK16 TFE3 CAP1 CALCOCO1 CLDN7 MUC1 GPX1 ZBTB26 SYNPO SCIN ZC3H7A FKBP10 SERTAD1 CNOT12 TMEM39B MYO1G SLC23A1 ADAM10 TRPM8

Column: 41419_2023_5788_MOESM4_ESM.txt--Unnamed_158
Caption: combining the ARACNe inferred TF targets and the TF target database (ARACNe_hTFtarget_combined, Supplementary Table **S3**)  Supplementary Table S3
Genes (27): PDE4D ARPC2 CALD1 CSF3 ANXA1 MKNK1 PDGFA TPM4 ITGB2 ANPEP GPR176 LPCAT2 AGPAT5 TRIT1 DNAAF5 AGPS SMTNL1 FKBP8 TGFB1 STX16 USF2 SMC5 ATF3 ZNF317 CSDC2 RRP9 EFS

Column: 41419_2023_5788_MOESM4_ESM.txt--Unnamed_159
Caption: combining the ARACNe inferred TF targets and the TF target database (ARACNe_hTFtarget_combined, Supplementary Table **S3**)  Supplementary Table S3
Genes (27): SYNPO PTP4A2 PMEPA1 AP1M1 EFNA3 SNX27 SLC16A3 ANP32A RIOK2 KIF14 JMJD6 ADGRG5 DYRK1B HEXB NPM3 TMEM165 ADM RAD23B GDAP2 SYNGR1 RBM38 TLN1 AKR7A2 DNAJC4 GRB10 FLOT2 RNF151

Column: 41419_2023_5788_MOESM4_ESM.txt--Unnamed_160
Caption: combining the ARACNe inferred TF targets and the TF target database (ARACNe_hTFtarget_combined, Supplementary Table **S3**)  Supplementary Table S3
Genes (27): LYRM4 ADPRS LDAH ODF4 FZR1 ZNF436 PRMT5 PPAN BEND7 YIF1B CYTH4 ALDH4A1 PGPEP1 BRCC3 ADGRE2 TRABD RREB1 XKR8 SNTB2 CARS1 PUS3 IL1R1 RAC2 LGMN TOB2 SLURP1 MPZ

Column: 41419_2023_5788_MOESM4_ESM.txt--Unnamed_161
Caption: combining the ARACNe inferred TF targets and the TF target database (ARACNe_hTFtarget_combined, Supplementary Table **S3**)  Supplementary Table S3
Genes (27): CAMK2D PYGO2 BCL3 TSPAN14 STAB1 CNOT8 CCDC57 GUF1 POLD4 AFF3 KLHL22 PSTPIP1 CLGN SEC24D UNC5CL REEP4 G6PD NUP107 CDC14A EHD4 MEI1 PPP2R3C SELPLG NOP14 IER5 TNFRSF1A ACTR2

Column: 41419_2023_5788_MOESM4_ESM.txt--Unnamed_162
Caption: combining the ARACNe inferred TF targets and the TF target database (ARACNe_hTFtarget_combined, Supplementary Table **S3**)  Supplementary Table S3
Genes (25): ITGB5 DIRAS3 MRPL20 GAMT STIM2 TLR1 DPP9 BICDL1 PTPN22 MYO1E TACC2 BCL2L12 LMTK2 NAMPT UBTD1 RRM1 UNC13D MAFF LAIR1 P2RX5 NUP37 CSNK1G3 TBX2 TAX1BP3 TNS1

Column: 41419_2023_5788_MOESM4_ESM.txt--Unnamed_163
Caption: combining the ARACNe inferred TF targets and the TF target database (ARACNe_hTFtarget_combined, Supplementary Table **S3**)  Supplementary Table S3
Genes (24): NFU1 ZP1 GANAB PSIP1 TLR4 VAC14 GRAMD1A MGST2 OSGEPL1 CXCR5 RPL23 CUL4B CSE1L ELOVL5 PPP1R8 VKORC1 PARP9 HLA-DMA LIF RING1 HEXB PMM2 SYNGR2 UBXN11

Column: 41419_2023_5788_MOESM4_ESM.txt--Unnamed_164
Caption: combining the ARACNe inferred TF targets and the TF target database (ARACNe_hTFtarget_combined, Supplementary Table **S3**)  Supplementary Table S3
Genes (25): CYP51A1 RP9 GMEB1 GADD45B IL18BP MAPKBP1 SLC7A5 VPS37C B3GNT5 CCL20 TM4SF5 HMOX1 TNFRSF10B SH3BGRL TYROBP TBX6 TSPAN4 PDLIM7 MEMO1 ERI2 ELP2 INTS3 GNB3 ARHGEF2 RCSD1

Column: 41419_2023_5788_MOESM4_ESM.txt--Unnamed_165
Caption: combining the ARACNe inferred TF targets and the TF target database (ARACNe_hTFtarget_combined, Supplementary Table **S3**)  Supplementary Table S3
Genes (24): MXD1 GADD45B GP1BA TBC1D19 DCTN4 EXOSC6 ALKBH2 SNIP1 GNB1 STAT3 DDB2 FSTL4 MRPL44 LAPTM5 WDCP FLOT1 BCL10 RPS19 CCN1 TUBB6 XRCC6 SFXN4 CD9 HSPA6

Column: 41419_2023_5788_MOESM4_ESM.txt--Unnamed_166
Caption: combining the ARACNe inferred TF targets and the TF target database (ARACNe_hTFtarget_combined, Supplementary Table **S3**)  Supplementary Table S3
Genes (24): ELK1 APOL1 FSTL3 TEAD3 VAMP3 SLC22A1 ATP8B3 RSRC2 LEO1 HNRNPL TMEM204 ASPM TMEM185B SPPL2A CASP10 FAM162A FEZ2 RGS19 STING1 VPS16 DHX9 PPT1 PTX3 GNB2

Column: 41419_2023_5788_MOESM4_ESM.txt--Unnamed_167
Caption: combining the ARACNe inferred TF targets and the TF target database (ARACNe_hTFtarget_combined, Supplementary Table **S3**)  Supplementary Table S3
Genes (25): TCIRG1 SLC29A1 EEF1G NBEAL2 UPP1 FSCN2 CREBBP LPIN1 IDUA FKBP1A TRAF3IP3 SHMT2 WDR12 DOCK7 IHO1 HSPA13 BNIP3L THAP1 ANPEP COL7A1 TMEM63A GNB5 DOCK4 DNM1L LYAR

Column: 41419_2023_5788_MOESM4_ESM.txt--Unnamed_168
Caption: combining the ARACNe inferred TF targets and the TF target database (ARACNe_hTFtarget_combined, Supplementary Table **S3**)  Supplementary Table S3
Genes (25): FLNA CAPZB POFUT2 BCAT1 RPRD2 HSPA6 RBCK1 CLDN14 MAGED2 HCST ERBB2 NT5DC2 KCNJ5 PKN2 TCIRG1 ITPRIP EML4 DIABLO NAGLU CDAN1 GOLGA2 AHNAK IFNGR2 XRCC4 MFN2

Column: 41419_2023_5788_MOESM4_ESM.txt--Unnamed_169
Caption: combining the ARACNe inferred TF targets and the TF target database (ARACNe_hTFtarget_combined, Supplementary Table **S3**)  Supplementary Table S3
Genes (24): TICAM1 MYH9 ZFP90 S1PR5 ADAM9 IGFBP7 TAGLN2 ALG9 PSMB4 SBNO2 ECD LY86 WTAP GZMM PHLDB1 PNRC1 PLEKHG3 PPP1R15A SNRPA ETV1 ZNF84 GPBP1L1 KCNE4 PIK3IP1

Column: 41419_2023_5788_MOESM4_ESM.txt--Unnamed_170
Caption: combining the ARACNe inferred TF targets and the TF target database (ARACNe_hTFtarget_combined, Supplementary Table **S3**)  Supplementary Table S3
Genes (24): IKBKB NCKIPSD TAGAP CD59 CRTC1 TNFRSF10C UTP3 CD37 CWF19L1 VMA12 ZNF200 G3BP2 MREG RIOK3 POLD4 MAN1C1 HTR7 ARAP1 AURKA VDR LPIN3 GPR137 PLXNB2 TSGA10IP

Column: 41419_2023_5788_MOESM4_ESM.txt--Unnamed_171
Caption: combining the ARACNe inferred TF targets and the TF target database (ARACNe_hTFtarget_combined, Supplementary Table **S3**)  Supplementary Table S3
Genes (24): TMEM219 PLEKHF2 C5AR1 GPS1 TSSK3 ADCY2 B4GALT5 HIRA LYG2 DGKA SLC31A2 GIPR IL1R1 ZFP91 H2AX BRCC3 ACTN1 TBCD CREB3L4 BUB1 CD151 CA12 EPAS1 INTS12

Column: 41419_2023_5788_MOESM4_ESM.txt--Unnamed_172
Caption: combining the ARACNe inferred TF targets and the TF target database (ARACNe_hTFtarget_combined, Supplementary Table **S3**)  Supplementary Table S3
Genes (24): LTBP2 BTG2 GPS2 ZFAND6 SNX1 FGF17 CXCL2 ACTB FAM117A DENND3 RARA IRF2BP2 TOP2A RUNX1 KLHL23 SEH1L CCDC85B IQGAP1 RGS10 ACTA2 IL10RA ALDH16A1 CBARP HMGCS1

Column: 41419_2023_5788_MOESM4_ESM.txt--Unnamed_173
Caption: combining the ARACNe inferred TF targets and the TF target database (ARACNe_hTFtarget_combined, Supplementary Table **S3**)  Supplementary Table S3
Genes (23): RUNDC3A ACAD8 PITX3 KLHL7 GRIK5 C1orf162 TTK ANKLE2 BCL10 ARRDC2 RBM19 TRMT1 EML5 NCR3 FES BLVRB IL10RB ILK ZNF598 SIRPA IQGAP2 ZCCHC7 RPL24

Column: 41419_2023_5788_MOESM4_ESM.txt--Unnamed_174
Caption: combining the ARACNe inferred TF targets and the TF target database (ARACNe_hTFtarget_combined, Supplementary Table **S3**)  Supplementary Table S3
Genes (23): NR6A1 FYTTD1 PLCH2 TMEM151B UBA52 RARB COMT CANT1 INPP5D PCNX3 IVD NBEAL2 RHOQ SOCS3 GRINA TM9SF3 IL15 NSUN3 MAPK13 CCL20 ZNF610 KPNA4 PILRA

Column: 41419_2023_5788_MOESM4_ESM.txt--Unnamed_175
Caption: combining the ARACNe inferred TF targets and the TF target database (ARACNe_hTFtarget_combined, Supplementary Table **S3**)  Supplementary Table S3
Genes (23): CASP4 MAP3K2 SMG7 ZNF114 GRK6 ELK3 HIC1 NPTXR ILK LRP1 TMEM37 GTPBP3 NKG7 SPOCD1 SLC7A6 RP2 SRPK3 SNAI3 TSEN34 DCTN5 IL7R ANGEL2 S100PBP

Column: 41419_2023_5788_MOESM4_ESM.txt--Unnamed_176
Caption: combining the ARACNe inferred TF targets and the TF target database (ARACNe_hTFtarget_combined, Supplementary Table **S3**)  Supplementary Table S3
Genes (23): IRF8 GMIP LRFN3 NMI MCC AK2 USP30 CYBA GRWD1 IDO1 CAV1 MED21 TRIM3 GDF9 TPP1 ZBTB35 NMNAT1 SQSTM1 MARCKS AP1G1 KSR1 VARS1 SLC6A6

Column: 41419_2023_5788_MOESM4_ESM.txt--Unnamed_177
Caption: combining the ARACNe inferred TF targets and the TF target database (ARACNe_hTFtarget_combined, Supplementary Table **S3**)  Supplementary Table S3
Genes (22): MLH3 GSK3A ACO2 CYB5R3 ZNF143 RBPMS NUDCD1 PLAC8 IRF7 FNDC3A SOCS1 NAB1 RAB8A MMP11 U2AF2 FLI1 MRPS15 YRDC TMSB10 DDX1 VNN2 RNASE4

Column: 41419_2023_5788_MOESM4_ESM.txt--Unnamed_178
Caption: combining the ARACNe inferred TF targets and the TF target database (ARACNe_hTFtarget_combined, Supplementary Table **S3**)  Supplementary Table S3
Genes (23): GGA2 MYBPH EIF4E2 PLCG2 CRCP DNM2 MIER3 IPO4 NUDT21 ITGB2 COL8A1 AGPS COL7A1 RIOK2 STAT2 GSTM4 SAMD4A PQBP1 PTPN6 SNRPD1 AFG2B GHRHR UCKL1

Column: 41419_2023_5788_MOESM4_ESM.txt--Unnamed_179
Caption: combining the ARACNe inferred TF targets and the TF target database (ARACNe_hTFtarget_combined, Supplementary Table **S3**)  Supplementary Table S3
Genes (23): ARAF SLC39A14 SLC4A7 DUT VSIR RCAN1 LRRC59 GTF3C1 VPS37B AMHR2 ZNF335 POLR2A WDR26 TYMP SERPINH1 CAMK2G PAK2 TTC4 ICA1 RASA3 HNF1A LILRB3 CGGBP1

Column: 41419_2023_5788_MOESM4_ESM.txt--Unnamed_180
Caption: combining the ARACNe inferred TF targets and the TF target database (ARACNe_hTFtarget_combined, Supplementary Table **S3**)  Supplementary Table S3
Genes (22): PTGIS RARG DELE1 UBE2D3 ARID2 KYNU EHMT1 MAX SGK1 ATP1A3 HCFC1R1 SLC34A1 ZYX GSTK1 CD63 BAZ2A PHC2 CARS1 C1RL LYPD3 RNGTT PEG10

Column: 41419_2023_5788_MOESM4_ESM.txt--Unnamed_181
Caption: combining the ARACNe inferred TF targets and the TF target database (ARACNe_hTFtarget_combined, Supplementary Table **S3**)  Supplementary Table S3
Genes (22): ESR2 PRP4K PLD1 HDAC6 PRKDC NENF TFRC SLC29A1 TCF25 CEP57 SEC24D YBX1 PUS1 PLEKHH3 ELAVL1 LRP10 TMEM179B SLC17A7 PLXNB2 SPINK4 USP1 SSH2

Column: 41419_2023_5788_MOESM4_ESM.txt--Unnamed_182
Caption: combining the ARACNe inferred TF targets and the TF target database (ARACNe_hTFtarget_combined, Supplementary Table **S3**)  Supplementary Table S3
Genes (21): DHDH SLC30A7 HSF4 OGA YJU2B TIGD1 PLD3 BCL6 ADCY9 FCER1G MPZL1 ARF4 XRCC4 ACTN4 PTPN11 TUBB6 STK24 ARID3B ANXA1 AFF1 KARS1

Column: 41419_2023_5788_MOESM4_ESM.txt--Unnamed_183
Caption: combining the ARACNe inferred TF targets and the TF target database (ARACNe_hTFtarget_combined, Supplementary Table **S3**)  Supplementary Table S3
Genes (22): PRR13 CDCA3 FANCE HIPK3 AIFM1 CSDE1 JUND AAK1 TSPAN4 HAP1 QSER1 ALDH3B1 ETF1 RAI1 POLL STX1A ITGB1 HTRA1 HIP1 SEMA4C IKBKB ACADVL

Column: 41419_2023_5788_MOESM4_ESM.txt--Unnamed_184
Caption: combining the ARACNe inferred TF targets and the TF target database (ARACNe_hTFtarget_combined, Supplementary Table **S3**)  Supplementary Table S3
Genes (21): CLPTM1 DPEP3 S100A6 EPB41L1 ARHGDIB RAPGEF3 ZNF561 HMGA1 ZNF688 ADAMTSL4 CHCHD7 FES TMEM158 SMPD1 CECR2 CCDC77 LAMB2 RCOR3 STRN CCT4 BPTF

Column: 41419_2023_5788_MOESM4_ESM.txt--Unnamed_185
Caption: combining the ARACNe inferred TF targets and the TF target database (ARACNe_hTFtarget_combined, Supplementary Table **S3**)  Supplementary Table S3
Genes (21): DUSP5 HSF1 RPAP2 SLC29A1 RNGTT NFKBIE LTB4R ZNF670 MYL3 FANCG ELOF1 VPS13D ICA1 WDTC1 DGKA LGALS3BP FTH1 GNB3 SLC9A1 NMT2 TIPARP

Column: 41419_2023_5788_MOESM4_ESM.txt--Unnamed_186
Caption: combining the ARACNe inferred TF targets and the TF target database (ARACNe_hTFtarget_combined, Supplementary Table **S3**)  Supplementary Table S3
Genes (21): RTKN2 GRB10 MAPK13 CNTNAP1 PAWR RPL23 ARHGDIB HUWE1 RHBDF2 ETS1 DST ROCK2 DIAPH1 CEP76 FLII SLC39A5 CSNK1G3 MTHFR FSCN3 TIMCC LIPA

Column: 41419_2023_5788_MOESM4_ESM.txt--Unnamed_187
Caption: combining the ARACNe inferred TF targets and the TF target database (ARACNe_hTFtarget_combined, Supplementary Table **S3**)  Supplementary Table S3
Genes (21): SALL1 STAB1 MXD1 MLLT1 SIRPA LMNA COL7A1 IL11 TEDC1 PSMD5 EIF3G SLC25A3 KCNJ15 CDYL IFT74 OSM PRSS23 ZUP1 SOCS6 HYOU1 QPCTL

Column: 41419_2023_5788_MOESM4_ESM.txt--Unnamed_188
Caption: combining the ARACNe inferred TF targets and the TF target database (ARACNe_hTFtarget_combined, Supplementary Table **S3**)  Supplementary Table S3
Genes (21): PRICKLE3 GPC2 CEP70 PLXND1 NRP1 TIMM29 IL17RC PLEKHM2 RASSF4 ZNF843 CNOT2 FUT4 TCF12 CYBA MED23 LYZ PLOD2 SLC66A1 CACNB1 SCARB2 H2BC11

Column: 41419_2023_5788_MOESM4_ESM.txt--Unnamed_189
Caption: combining the ARACNe inferred TF targets and the TF target database (ARACNe_hTFtarget_combined, Supplementary Table **S3**)  Supplementary Table S3
Genes (20): RSBN1L SENP7 ERCC1 MAN2B1 MCFD2 CCDC57 TNKS2 EHBP1L1 C18orf21 USP34 PDLIM4 FBP1 INSIG1 PHLDA1 ATPAF2 SCN8A SAMD4B MACF1 PHLDB1 ADCY9

Column: 41419_2023_5788_MOESM4_ESM.txt--Unnamed_190
Caption: combining the ARACNe inferred TF targets and the TF target database (ARACNe_hTFtarget_combined, Supplementary Table **S3**)  Supplementary Table S3
Genes (20): AURKB CILK1 BRF1 PACS1 EIF2A FLII BUB1 CD82 TSPO NLRX1 TMED2 DLG3 BCLAF1 MGAT1 ZDHHC24 RRM1 PRR19 MUL1 SGPP1 IRF2

Column: 41419_2023_5788_MOESM4_ESM.txt--Unnamed_191
Caption: combining the ARACNe inferred TF targets and the TF target database (ARACNe_hTFtarget_combined, Supplementary Table **S3**)  Supplementary Table S3
Genes (20): PPP4R3A PHAF1 TIMM50 RGS19 SPATA46 JRK ISG20L2 BTG1 SARM1 TMEM126A RREB1 MICAL2 GUCA1B ANG BMP8A GAA EPAS1 TNFRSF12A RBM8A MICB

Column: 41419_2023_5788_MOESM4_ESM.txt--Unnamed_192
Caption: combining the ARACNe inferred TF targets and the TF target database (ARACNe_hTFtarget_combined, Supplementary Table **S3**)  Supplementary Table S3
Genes (20): FOSL2 MRPS27 CCT2 CSDE1 NCF4 P2RX3 TIE1 JUND POU6F1 EML3 NAB2 LZIC SMC2 CXCL9 ADAM19 VCL FBXL18 SH2D6 SS18 WDR46

Column: 41419_2023_5788_MOESM4_ESM.txt--Unnamed_193
Caption: combining the ARACNe inferred TF targets and the TF target database (ARACNe_hTFtarget_combined, Supplementary Table **S3**)  Supplementary Table S3
Genes (20): MSN ZC3H4 AMDHD2 KCNH2 EFTUD2 NR4A1 ZBTB6 TFCP2 ENOSF1 ZC3H7B FNTB STPG4 DCAKD SLC25A46 FOSL1 JUN C2CD2 MYO7B ARHGAP30 TXNDC17

Column: 41419_2023_5788_MOESM4_ESM.txt--Unnamed_194
Caption: combining the ARACNe inferred TF targets and the TF target database (ARACNe_hTFtarget_combined, Supplementary Table **S3**)  Supplementary Table S3
Genes (19): TTC28 DNAJC5G LDLR DBT PRPF38A NCAPH2 MYO1F JMJD6 GALNT2 ARHGAP25 LONP1 GBGT1 CAVIN3 KCNJ1 KDELR1 PDE6G SCARA3 PAM TMPO

Column: 41419_2023_5788_MOESM4_ESM.txt--Unnamed_195
Caption: combining the ARACNe inferred TF targets and the TF target database (ARACNe_hTFtarget_combined, Supplementary Table **S3**)  Supplementary Table S3
Genes (18): DOCK7 SRGAP2 ZNF101 WDR59 SNRPB2 DELE1 GLIPR1 AMACR POLR1F NLRX1 GNLY KLF10 NAGA MFAP3 P2RX6 ARID5A GGT5 XPNPEP1

Column: 41419_2023_5788_MOESM4_ESM.txt--Unnamed_196
Caption: combining the ARACNe inferred TF targets and the TF target database (ARACNe_hTFtarget_combined, Supplementary Table **S3**)  Supplementary Table S3
Genes (19): PLEK KIAA0319L PRKCH SMUG1 RARG TMEM33 PGPEP1 NFKB1 KIF23 CXCR6 EXOSC2 IGFBP7 UBE2J1 AGPAT2 CYTH4 ARF6 ANK1 EIF3H GRIK5

Column: 41419_2023_5788_MOESM4_ESM.txt--Unnamed_197
Caption: combining the ARACNe inferred TF targets and the TF target database (ARACNe_hTFtarget_combined, Supplementary Table **S3**)  Supplementary Table S3
Genes (19): RIPK2 NUP93 MTREX RPAP3 DOK3 TPP1 KLF13 MBD1 P4HB GSK3A YOD1 RIPOR1 IRAK1 ENTPD1 SIRPB2 TNXB RUSC2 ASH1L MT2A

Column: 41419_2023_5788_MOESM4_ESM.txt--Unnamed_198
Caption: combining the ARACNe inferred TF targets and the TF target database (ARACNe_hTFtarget_combined, Supplementary Table **S3**)  Supplementary Table S3
Genes (19): GSK3A WIPI1 ARMH3 SHPRH GUCA1B ZNF217 FGF1 ZMYM6 ZBTB33 MED9 CCR10 SERPINE1 PLEKHM1 PPFIA3 ESPL1 FAM78A KLF2 CENPL WDR77

Column: 41419_2023_5788_MOESM4_ESM.txt--Unnamed_199
Caption: combining the ARACNe inferred TF targets and the TF target database (ARACNe_hTFtarget_combined, Supplementary Table **S3**)  Supplementary Table S3
Genes (19): TRPV4 OSTF1 ZBTB6 GSDMB KLHDC3 CNOT8 GPX1 MINPP1 GUCA2B BACH1 DOHH FLI1 NIPBL ELK1 PMEPA1 AP1M2 PCLAF GTPBP2 LAP3

Column: 41419_2023_5788_MOESM4_ESM.txt--Unnamed_200
Caption: combining the ARACNe inferred TF targets and the TF target database (ARACNe_hTFtarget_combined, Supplementary Table **S3**)  Supplementary Table S3
Genes (18): GRN THTPA COG4 IRAK4 ZNF195 CDH11 ADAM19 KPNA4 SCAMP1 SLC25A37 RAI1 ZNF227 EIF4A3 NPC1L1 SEMA4A PSMD6 FCGRT ZNF335

Column: 41419_2023_5788_MOESM4_ESM.txt--Unnamed_201
Caption: combining the ARACNe inferred TF targets and the TF target database (ARACNe_hTFtarget_combined, Supplementary Table **S3**)  Supplementary Table S3
Genes (17): LMO4 DR1 ASF1A DBNL ARHGAP28 CDCP1 FGD2 PSMD14 MCHR1 HSP90B1 LHFPL2 SDF4 URB2 H1-6 GDAP1 TRIM62 ZNF711

Column: 41419_2023_5788_MOESM4_ESM.txt--Unnamed_202
Caption: combining the ARACNe inferred TF targets and the TF target database (ARACNe_hTFtarget_combined, Supplementary Table **S3**)  Supplementary Table S3
Genes (18): SLC26A6 HBM SPTLC2 CDC20 UBE2D3 GSN ARMC9 PLPPR2 TIMM17A PCOLCE FHOD1 RTTN DIAPH1 PLXNC1 SHC1 CITED2 SLC29A3 CIRBP

Column: 41419_2023_5788_MOESM4_ESM.txt--Unnamed_203
Caption: combining the ARACNe inferred TF targets and the TF target database (ARACNe_hTFtarget_combined, Supplementary Table **S3**)  Supplementary Table S3
Genes (18): TP73 ZAR1 LRFN4 RCAN1 NOL11 CCT2 USP3 CAMKV SCAMP2 UTP14A SLAMF8 SOAT1 SLC39A9 SHISA5 GDF15 HSPA9 HEXA TMEM134

Column: 41419_2023_5788_MOESM4_ESM.txt--Unnamed_204
Caption: combining the ARACNe inferred TF targets and the TF target database (ARACNe_hTFtarget_combined, Supplementary Table **S3**)  Supplementary Table S3
Genes (18): EHBP1L1 HRC NKAIN1 SLC15A3 COX7C CAST OLFML3 POLL RAP2A POLR3C CDC34 MAFF NGDN CALU WDTC1 HLA-A MAN1B1 LRP5

Column: 41419_2023_5788_MOESM4_ESM.txt--Unnamed_205
Caption: combining the ARACNe inferred TF targets and the TF target database (ARACNe_hTFtarget_combined, Supplementary Table **S3**)  Supplementary Table S3
Genes (18): ACP6 LSM12 STAG2 ZNF3 RIN3 SPG21 RNF19B APOA2 MAT2A KCNIP2 KANK1 NAGK CSNK1G3 SPC24 LRCH4 PROS1 EPC2 HLA-B

Column: 41419_2023_5788_MOESM4_ESM.txt--Unnamed_206
Caption: combining the ARACNe inferred TF targets and the TF target database (ARACNe_hTFtarget_combined, Supplementary Table **S3**)  Supplementary Table S3
Genes (18): HLA-C NAMPT MRPL46 SLC7A7 TFAP2E SIRT7 NPTXR LY6E RBBP9 TRPV1 NUB1 GSC2 BIN3 PADI1 DKC1 DGUOK BZW1 GIMAP4

Column: 41419_2023_5788_MOESM4_ESM.txt--Unnamed_207
Caption: combining the ARACNe inferred TF targets and the TF target database (ARACNe_hTFtarget_combined, Supplementary Table **S3**)  Supplementary Table S3
Genes (18): JAG1 HPSE APRT SPTBN5 AGPAT2 FOSL2 TIMM8B MAP1S MCL1 CD63 ARHGEF15 GDF15 TAF5L PFN1 ANKRD33 UTP14A RPUSD2 ELK3

Column: 41419_2023_5788_MOESM4_ESM.txt--Unnamed_208
Caption: combining the ARACNe inferred TF targets and the TF target database (ARACNe_hTFtarget_combined, Supplementary Table **S3**)  Supplementary Table S3
Genes (16): SERPINA1 MAN1A2 DMAC2L PTPRC RASSF4 GIT1 SELENOH SPHK1 APOC4 TMBIM6 B3GAT3 SPTBN4 MAP7D1 FARSA ILK PSMA5

Column: 41419_2023_5788_MOESM4_ESM.txt--Unnamed_209
Caption: combining the ARACNe inferred TF targets and the TF target database (ARACNe_hTFtarget_combined, Supplementary Table **S3**)  Supplementary Table S3
Genes (15): LIN9 ITGB4 HNRNPA0 TMEM97 MAPK7 TTC9C TSKS GM2A HSPD1 RWDD1 NRP1 ATP6V1B2 MAP3K6 STAG3 ZACN

Column: 41419_2023_5788_MOESM4_ESM.txt--Unnamed_210
Caption: combining the ARACNe inferred TF targets and the TF target database (ARACNe_hTFtarget_combined, Supplementary Table **S3**)  Supplementary Table S3
Genes (14): ADAMTSL4 PWP1 CCDC66 CMTM7 LRCH4 SAMD4B PLAU DNAJA1 MCTS1 POLN MAPK8IP1 GNS MICALL2 HNRNPM

Column: 41419_2023_5788_MOESM4_ESM.txt--Unnamed_211
Caption: combining the ARACNe inferred TF targets and the TF target database (ARACNe_hTFtarget_combined, Supplementary Table **S3**)  Supplementary Table S3
Genes (14): PHAF1 ATF3 METTL5 IL12RB2 PDZD7 LIN9 GPR65 FICD SPSB1 PLOD1 MAPKAPK2 LTBR M6PR RFXANK

Column: 41419_2023_5788_MOESM4_ESM.txt--Unnamed_212
Caption: combining the ARACNe inferred TF targets and the TF target database (ARACNe_hTFtarget_combined, Supplementary Table **S3**)  Supplementary Table S3
Genes (14): MAN2B1 MED26 MAST2 HSPA12A NOB1 PARP11 C11orf24 NUP88 USP49 WDR89 BNC2 AQP2 PSME3 DNAJB1

Column: 41419_2023_5788_MOESM4_ESM.txt--Unnamed_213
Caption: combining the ARACNe inferred TF targets and the TF target database (ARACNe_hTFtarget_combined, Supplementary Table **S3**)  Supplementary Table S3
Genes (13): IPO7 ITGB7 KCNH4 GTF2F2 RBM47 ANGPTL4 CISD2 STXBP2 RNASEL AP1S1 TXNL1 MGAT1 MBD1

Column: 41419_2023_5788_MOESM4_ESM.txt--Unnamed_214
Caption: combining the ARACNe inferred TF targets and the TF target database (ARACNe_hTFtarget_combined, Supplementary Table **S3**)  Supplementary Table S3
Genes (13): MRPS18C MAP3K11 TNFAIP2 SUCLG1 SNX27 MCHR1 MBD3 PHF7 GTF3C2 ARF4 PARP14 UHMK1 KCNA7

Column: 41419_2023_5788_MOESM4_ESM.txt--Unnamed_215
Caption: combining the ARACNe inferred TF targets and the TF target database (ARACNe_hTFtarget_combined, Supplementary Table **S3**)  Supplementary Table S3
Genes (13): CASKIN2 CTSA GPATCH4 DDX3X PAIP2 SENP1 GDF15 NECAP2 DNAJB13 MCM3AP MOV10 SASH3 NUP35

Column: 41419_2023_5788_MOESM4_ESM.txt--Unnamed_216
Caption: combining the ARACNe inferred TF targets and the TF target database (ARACNe_hTFtarget_combined, Supplementary Table **S3**)  Supplementary Table S3
Genes (11): ZFHX3 CSE1L HNRNPH3 CLEC2B DHX15 MED12 FXR2 NADSYN1 ZNF710 F11R NOL7

Column: 41419_2023_5788_MOESM4_ESM.txt--Unnamed_217
Caption: combining the ARACNe inferred TF targets and the TF target database (ARACNe_hTFtarget_combined, Supplementary Table **S3**)  Supplementary Table S3
Genes (13): KCNJ11 TRAM1 METRN HNRNPU STRA6 HIKESHI TMEM140 ZNF480 NFKB2 LDB1 GNAI3 LRCH4 G0S2

Column: 41419_2023_5788_MOESM4_ESM.txt--Unnamed_218
Caption: combining the ARACNe inferred TF targets and the TF target database (ARACNe_hTFtarget_combined, Supplementary Table **S3**)  Supplementary Table S3
Genes (13): MSL1 TRIM38 EIF4E TMEM126B TBC1D22A ZNF567 RAB20 GPR137 GSK3A LHFPL2 NUCB1 MFHAS1 KLK2

Column: 41419_2023_5788_MOESM4_ESM.txt--Unnamed_219
Caption: combining the ARACNe inferred TF targets and the TF target database (ARACNe_hTFtarget_combined, Supplementary Table **S3**)  Supplementary Table S3
Genes (13): ATP6AP2 RIOK2 ACSL1 AP2B1 MFN2 ACAT1 WDR59 KRT15 HMGXB3 PLEKHO1 PSMD4 ADAP1 IL12A

Column: 41419_2023_5788_MOESM4_ESM.txt--Unnamed_220
Caption: combining the ARACNe inferred TF targets and the TF target database (ARACNe_hTFtarget_combined, Supplementary Table **S3**)  Supplementary Table S3
Genes (12): RNF207 ELL2 MADD ZNF710 MGAT4B FXR2 TSN PFN1 MRPL47 C17orf100 ADAP2 ZNF92

Column: 41419_2023_5788_MOESM4_ESM.txt--Unnamed_221
Caption: combining the ARACNe inferred TF targets and the TF target database (ARACNe_hTFtarget_combined, Supplementary Table **S3**)  Supplementary Table S3
Genes (11): TOMM70 RPL12 MGRN1 MYO1C MAP2K3 DHX36 SECTM1 OGFOD1 SLC6A17 MTHFD2L FXYD5

Column: 41419_2023_5788_MOESM4_ESM.txt--Unnamed_222
Caption: combining the ARACNe inferred TF targets and the TF target database (ARACNe_hTFtarget_combined, Supplementary Table **S3**)  Supplementary Table S3
Genes (10): NTHL1 C2orf81 LGMN G3BP1 EPRS1 MID1IP1 RAB4B IFI16 THRA RPS14

Column: 41419_2023_5788_MOESM4_ESM.txt--Unnamed_223
Caption: combining the ARACNe inferred TF targets and the TF target database (ARACNe_hTFtarget_combined, Supplementary Table **S3**)  Supplementary Table S3
Genes (10): GEMIN4 TMED4 PRR13 MVK RPS20 EMILIN1 B2M NCBP2 MLLT10 ZCCHC13

Column: 41419_2023_5788_MOESM4_ESM.txt--Unnamed_224
Caption: combining the ARACNe inferred TF targets and the TF target database (ARACNe_hTFtarget_combined, Supplementary Table **S3**)  Supplementary Table S3
Genes (10): ITIH4 METTL9 MPDU1 NDRG1 ADAP2 GLOD5 DCTD FER TAF9 C5orf15

Column: 41419_2023_5788_MOESM4_ESM.txt--Unnamed_225
Caption: combining the ARACNe inferred TF targets and the TF target database (ARACNe_hTFtarget_combined, Supplementary Table **S3**)  Supplementary Table S3
Genes (10): NIN RPAP3 PSMB8 GRK2 MRPL4 XRN2 PLOD1 CORO1B LCK PWP1

Column: 41419_2023_5788_MOESM4_ESM.txt--Unnamed_226
Caption: combining the ARACNe inferred TF targets and the TF target database (ARACNe_hTFtarget_combined, Supplementary Table **S3**)  Supplementary Table S3
Genes (10): WDTC1 CDCP1 SNX13 SELENON MTRES1 GEMIN6 ART1 PSMB10 ACP1 NAPA

Column: 41419_2023_5788_MOESM4_ESM.txt--Unnamed_227
Caption: combining the ARACNe inferred TF targets and the TF target database (ARACNe_hTFtarget_combined, Supplementary Table **S3**)  Supplementary Table S3
Genes (10): GADD45B MIP COPS3 WASHC4 RIPOR1 NDFIP1 VPS18 AGTRAP CLINT1 TAOK3
